Paper: PMC10960840
Source: Rummagene, which extracts columns of genes from supplementary tables. Genes are given as human symbols even where the study used another organism, and not in the table's order.

Column: 41467_2024_46825_MOESM7_ESM.xlsx-Figure_6_plot-Gene_names
Genes (1955): RAB37, HNRNPU, RAP1GAP2, BROX, ACAD9, FPR2, SPN, PSMC2, FGB, PPP1CB, XPNPEP1, PSMD7, GNA13, IDH1, PPA2, GANAB, RPL18, CD14, CHI3L1, GCLM, EFTUD2, ORM1, EIF3I, RPS7, CYC1, TOR1A, HK1, ACOT13, ACTN1, CARD8, RANGAP1, CD82, PPCS, TXNDC17, GSTK1, EIF6, VAV1, RHOG, RPA2, SRPRA, PREB, ALDH6A1, ATP5F1B, NLRC4, TNFAIP2, LPO, UBA5, PEBP1, UQCRB, H4C1, RBM14, TCIRG1, GDI2, VDAC2, SRP72, PARP4, HNRNPF, VAMP7, AP1M1, MYH9, ANKRD13A, TBK1, HINT3, APOBR, CCAR2, RPS6KA1, BPIFB2, MAPK14, FKBP4, C7, SH3BGRL, FARSA, AP1G2, WDR11, ARPC5, H1-2, EPS15L1, TPP1, RELA, ALOX5, LMAN1, MYD88, VTN, ASAH1, COX6B1, SNRPD1, BID, RPS2, ELOVL5, AMBP, GM2A, EML2, IL17RA, CCT7, EXOC5, ISOC2, PSMB1, SKIC2, FAM114A2, ACTB, TGFB1, SMC3, RAD23B, NIT2, GNAQ, RSU1, TPP2, ACAP1, LPGAT1, BPIFA2, IL16, MYO1G, CLIC6, SART3, RETN, MYLK, GSR, MSLN, LSM5, KRT76, ARHGAP4, RAB18, GAPVD1, DDX39B, UBE2M, CNOT1, AKT2, ZZEF1, CST4, SRI, PHB1, NMI, SLPI, PHGDH, NDUFB11, CALR, ELOB, PIK3CG, PDZD8, ANO6, UCHL5, UBA6, RPS11, CRNN, AP1S2, CDC37, PAFAH1B3, XRCC5, MTAP, PRUNE1, LAMTOR3, HNRNPUL2, LCMT1, TOR1AIP1, IRAK3, PLCB2, TF, NDUFB4, ATP5PD, LUC7L3, IPO9, CPNE1, ARHGAP1, ACP2, RAB31, GCHFR, S100A12, ANXA5, DTYMK, PREX1, IFT27, SCYL2, PRDX6, FCGBP, DLST, PPP2R1B, LRRFIP1, ADAR, USP9X, M6PR, PNP, PRB3, PLD1, PFKP, PLOD1, ARG1, SUPT16H, GAA, RPS27, EIF2B2, PCNA, NECAP2, DIAPH2, STING1, CASP8, RAB1A, COX6C, PIGR, IMPA1, ARPC1A, OCIAD1, UQCRC2, PKN1, GNS, GALK1, DENND3, CLIC3, VPS35, COPS3, DCPS, PRPS1, REEP5, TNFRSF10C, EXOC4, ALDH1A1, S100P, STAT5A, PLS1, NT5C2, PLPBP, NMNAT1, CSTA, SEC13, RANBP9, PSMA1, CRLF3, PRG3, COPE, SERPINB3, RNASE3, SLC26A4, VMO1, AGL, STAT3, ACTR1B, CFP, MTHFS, RAB5B, CLIC1, ERO1A, CORO1B, EEF1B2, GMDS, HPRT1, TOMM40, PAICS, HLA-E, ABHD10, ANXA11, SERPINB10, ELAVL1, MX1, LIMD2, UQCR10, ADD3, STAMBP, SH3GLB1, GNB4, LANCL2, PITRM1, ELMO1, RUVBL2, TSPAN1, UPP1, OPA1, BRK1, ARHGEF18, DDX5, TM9SF4, DNPEP, CNN2, TMED7, ERP29, WASF2, LSM4, EIF4E, SRSF3, FNBP1, SQOR, MPDU1, IMPDH2, CRISP3, ACSL1, HLA-A, PRUNE2, CSRP1, STT3A, PYGB, PGLYRP1, NT5C3A, GDI1, TIPE2, CLC, GNG5, PTGR1, MGLL, STX3, PIK3AP1, ACTG1, VTA1, COPB2, CYRIB, PLAA, PGD, TBC1D9B, LMNA, CYBC1, VARS1, WDR1, RAPGEF6, PRH1, DBI, VCP, SMAP1, PSPC1, RBX1, NUDT21, BAIAP2, ARSB, ACOT9, VRK1, GSDMD, GDAP2, PRPS2, IARS1, ANXA7, TBC1D2B, WDFY4, PCYOX1, CUL1, PDXP, HNRNPH3, BPI, CCAR1, ATP13A1, RAB14, MOB4, HMOX2, HK2, MANF, TNPO3, YWHAB, BPNT1, ETF1, SLC11A1, DIABLO, PSMC3, PRPSAP1, EVI2B, ISOC1, FARSB, FAM162A, PZP, LRPPRC, APOD, SUCLG1, PIP4P1, CXCR1, EIF4A3, GOT2, COX4I1, LYPLA2, IDH3A, CBR1, GSTP1, SDF2L1, FHIP2A, EBP, BAX, TNPO1, SEC31A, NCK1, XPO1, TOMM22, ACTN4, TRIM28, PDCD6, GLRX3, CDK5RAP3, STK39, CST7, FLNB, GTPBP1, DSTN, CFB, GLB1, CA2, PTPN6, RPL13, CYCS, PSMA3, LRRC59, MAP2K2, NDUFA6, NCBP1, GRIPAP1, ARHGEF1, H3C15, MUC1, ITGB1, ELANE, FLOT2, HSPA8, MUC16, RPSA, GLUL, USP15, VPS16, RAB8B, RPS13, CHMP6, TWF1, PSAP, HINT1, PRKRA, LYPLA1, AGFG1, PTPN18, HMGB2, PTGES3, MAPK1, CLTA, SNX1, PSMF1, ENOPH1, STIM1, MIF, STXBP3, CUTC, RAB33B, MYG1, FDPS, UFC1, RABL6, UQCRC1, PGM2, QPCT, PGP, SLC25A1, TNPO2, DECR1, KIAA0513, PTGDS, PPIF, ATP5ME, LYN, COPA, MMS19, ARHGDIB, SOD2, LILRA2, RPIA, LTF, CD68, MOSPD2, TAP1, SDHA, PLEK, SAMHD1, BANF1, SYNE1, MTPN, YWHAG, RAB3GAP1, FEN1, RPL8, SSH3, ARHGAP25, STRAP, VPS33B, SULT1B1, EIF3A, ATG3, COMMD8, MYO9B, DDB1, PRB4, HABP2, S100A8, ARRB2, DEFA4, IDH3B, ARF6, ZMPSTE24, RAB4B, ITIH4, TNC, TOR1B, TOM1, VPS33A, SERPINB9, RPS6, PLXNC1, VTI1B, HLA-B, RHOT1, SLC36A1, NEK9, FLOT1, ACAT2, MPO, RPS15A, CLTB, PPL, PIP4P2, WAS, RMDN1, ALPL, TES, DUSP3, SNX2, LRRK2, CAMP, ARPC4, SYNCRIP, AIP, CTSA, RTN4, ITGAM, TST, CAPZA2, PHKA2, IMPDH1, ARHGAP27, TIMM44, GYG1, ANO10, ENO1, RPL23, NCSTN, C1R, CD177, FN3KRP, SMAP2, GMIP, PSTPIP1, ETHE1, ANXA4, CTSZ, YWHAH, NPEPL1, MS4A3, NADK, PGM2L1, COPG1, SERPINB7, U2AF2, COMMD1, ADSL, BUB3, XIRP2, ETFA, EIF4H, CEACAM5, TMED10, THOC6, P2RY13, EMP3, TBCA, C4A, ATP1B3, PNKP, AIFM1, PSMD6, DDX17, DYNLL1, BLMH, VDAC3, CORO1A, ALDH3A1, CUL3, LAMTOR2, PSMD12, ERLIN2, TGM3, SORL1, LETM1, NDUFV2, TIMP2, CS, ATP2A2, NQO2, IDE, ACBD3, ACSL4, CTPS1, RPL6, LACTB2, TMEM43, GOLGA2, PEX11B, HNRNPR, HSD17B4, DDX6, PML, G6PD, RO60, FIS1, LARS1, GRN, G3BP1, GSPT1, LRCH4, ARF5, MAP2K1, CUL4B, APCS, NUCB2, EXOC7, SLC25A40, PPP4R2, CPE, IDH2, UQCRQ, CCT2, NUTF2, VPS26B, SFXN1, COPS5, LAP3, LPA, CXCR2, PLSCR1, RAP1A, PPP5C, HSPA4, RIN3, SEPHS1, DCPH1, PRPF8, MAP1S, TBC1D15, SERPINF2, APAF1, CAPZA1, PDIA3, RHEB, OPLAH, SPRR3, PRPF19, NUDT3, SWAP70, CZIB, MTHFD1, WDR5, HRG, PARK7, MGST1, UBXN2B, RUFY1, ADISSP, NDUFA8, ACSL3, NUCB1, MPP1, PSMD5, EEA1, TRAPPC3, EIF3F, DENND4A, HADHA, PSMB7, CUL2, ASL, DEK, SSR1, PDLIM5, PSMD11, PIGT, PEF1, DNAJA1, EZR, FAHD1, RGS19, DPP7, DCXR, IGLL1, AP1B1, CMPK1, SOD1, SIGLEC14, PSMD10, ACADS, CST2, PSD4, ESYT2, RPL14, ECH1, NCLN, CTSD, PLAUR, LSM3, ATP5F1C, DHX15, RPS12, HEBP1, ZC3HAV1, PHB2, SKIC8, SLC30A7, FGR, CDK5, RAB24, SPCS3, EEF1G, PTGS2, HSPA9, GPX1, COTL1, RCC1, FSCN1, CNP, RBP4, PDIA6, APEX1, RPS17, UCHL3, LXN, BACC1, MBOAT2, HNRNPUL1, STT3B, RPS3, RPL10A, APMAP, VPS4A, EEF1E1, YARS1, SERPINC1, PTPN7, PRCP, PSMD3, ASRGL1, MVP, GALE, ERP44, PSME3, ECPAS, KPNA4, PDHB, PTPRE, RANBP1, HCLS1, DNAJC3, ATP6AP1, MARCKS, GRB2, S100A11, MTSS1, FGG, TXN, TRAPPC5, PTPA, NCKAP1L, RIPK1, RPS9, KPNB1, PGK1, RPL22, ALOX5AP, HPX, BTF3L4, DCTN2, PITPNB, DDX46, RAB27A, FGD4, RPN1, DCK, IKBKB, XPOT, CST5, ARAF, PRDX3, WFDC2, CAB39, LGALS3, ACP3, USP24, S100A4, HSDL2, ATP5F1A, MTMR3, DNM1L, PTBP1, PAM, TPI1, SNX27, CARD16, TMEM205, AP2A1, NCF4, QSOX1, NAE1, FAM120A, TMX4, HEXA, SELENBP1, NHERF1, HNRNPD, SNRPD3, NDUFA10, NADSYN1, PLEKHO2, PLIN3, LDHB, CEACAM1, DRG1, TP53I3, TKFC, IARS2, DDX1, LMBRD1, GNB2, ARCN1, FGD3, CSGALNACT2, DARS2, CP, FCER1G, CHMP1A, RNASEL, TUFM, PFKFB2, SNAP29, TSLIG3B, LNPEP, STX7, GART, PANK4, AP2B1, HNRNPLL, BCAP31, PFDN5, VAMP8, LCP1, B2M, BLVRA, PRKD2, GLIPR2, PPP6R3, CANX, KNG1, IMPA2, UBE2K, JAK1, PPP1R7, NUBP2, FRYL, GLOD4, FPGT, COPS4, EHD4, TSG101, RPL30, CYB5R1, PLCD1, EIF5B, LPCAT1, LSM6, LGALS1, SEPTIN2, SSR4, VNN2, ATG9A, HADHB, STX4, SEC22B, THOP1, CTBP1, IQGAP2, SIRT2, LANCL1, RNASE2, MROH1, OTUB1, SERPINA3, RALGAPA2, OSBPL2, VPS11, MAGOHB, LYZ, RHOF, MYDGF, TKT, ETFB, SRPK1, PRB2, COX5A, GLYR1, FYB1, SPG21, DOCK11, EIF3M, PTX3, LACTB, ARL6IP5, HCFC1, COLGALT1, AMACR, DDAH2, CACYBP, TGM1, DUSP23, NRDC, SNX17, ETFDH, TAF15, PSME2, BST1, LMNB2, ELMOD2, GPX3, RAB44, ERMP1, CNPY2, PPP2CA, NDUFS3, AK2, PXK, PPP1R12A, DAGLB, CDA, CUTA, TRAPPC6B, GLG1, SF3A1, ANKFY1, GALNS, SNU13, WDR82, GAK, PITHD1, SKIC3, TUBA4A, ATP5PB, CCDC88B, PSMC6, WDFY3, SPTAN1, TRIM21, GPS1, DLD, DHX9, GARS1, XRN1, CAST, RPL11, NRBP1, RASGRP4, MMP8, GET4, ASMTL, POR, NLN, FKBP1A, TECR, SHMT1, SEC23A, ARPC5L, FKBP15, BMX, SLC25A11, STIP1, NONO, LILRA3, CARHSP1, SNRNP200, DOCK2, ATG7, RNASE4, PGRMC2, FERMT3, TSNAX, PSMB6, NAP1L4, ESYT1, DEFA3, MUC2, RPS23, FKBP8, ARPC3, SERPINA7, MSRA, TMED2, DGKA, EIF4A1, MYADM, TSPO, RNH1, TRAPPC1, PDS5A, PPP2R1A, PPA1, MARS1, EML4, VPS18, PSMC5, GMPS, UBE3C, THEMIS2, TYMP, RAE1, SELENOF, GOLM1, FLII, HLA-C, DRG2, RABGGTA, SLK, RAB3D, GORASP2, PSMD2, CPOX, ALDOC, GLO1, KARS1, EPHX1, MCEMP1, RAD50, EIF2S1, PA2G4, UGP2, NUP155, GSS, SLC34A2, RPS6KA2, AKR1C2, ILK, CYB5R3, BZW1, RAB3GAP2, FNTA, SFPQ, RNF31, CAT, ILF2, PDCD10, RCSD1, DARS1, RALY, WASHC5, CAPZB, AGA, SORD, RFLNB, EPX, CASP1, AHCY, MME, SNRNP40, BPIFB1, THEM6, GLTP, RTCA, CPT2, HNRNPA2B1, MATR3, SKAP2, CLINT1, HAT1, PPM1B, COPZ1, EIF4G1, MDH1, QDPR, HACD3, COMT, ANP32B, C1QBP, SLC25A20, LRRC57, SUPT6H, SPCS2, MOGS, NFKB1, WBP2, AP1G1, EFEMP1, PSMA6, XRCC6, UBR4, RAB21, ACLY, HUWE1, YWHAE, A2M, METAP1, DAPK2, CCT5, SERPINA4, KHSRP, RAB7A, PSMB3, SERPINB2, FH, FCAR, EHBP1L1, ATP5F1D, C5, TSN, ACAA2, GRPEL1, MSN, HTATIP2, NSFL1C, CRP, NUMA1, RBPJ, EEF1D, PGM1, RPL21, HK3, YWHAQ, LRRC47, SYNE2, MANBA, SERPIND1, ACAA1, STOM, MUC4, LASP1, CTSH, TMEM33, PGLS, HSD17B10, SUCLA2, SLC27A3, ADK, RTN3, HADH, RER1, MINDY1, SPTBN1, PADI2, LST1, HSD17B12, KNTC1, PSAT1, COMMD9, HDGF, VPS36, IAH1, CNPY3, RAB5C, DDOST, HAGH, LCN2, PABPN1, COPS2, CYFIP1, TRIM29, ECI1, CAD, SEC24C, SMCHD1, STX8, ACTR1A, RNF213, NUP205, GC, NUDT2, STK17B, STX11, SFN, ARPC1B, SNRNP70, GCA, RPL38, LTB4R, STAT6, ARHGAP15, VAT1, CRKL, PSMB4, BASP1, MGST3, H6PD, PSMB8, ACO2, OSTF1, PSMA4, C4B, FBP1, HNRNPH1, GFUS, CEACAM6, ERAP1, ATP8B4, RTCB, NPLOC4, TLR8, FTL, CHIT1, EIF3H, ITPRIP, PACS1, RAC2, PTPN12, PSMD1, FKBP2, AZGP1, H3-3A, TMX3, PCYT1A, EIF3E, PIK3CD, UBE2I, HMGCL, UPF1, RPS21, S100A9, DPP3, SLC25A6, RAB43, STMN1, GRHPR, ABRACL, TPM3, TBC1D10C, SCP2, CASP3, PYGL, LAMP1, NPM1, CAMKK2, PSMA5, HDLBP, NAGK, FBL, FASN, SRSF7, SERPINA6, PARVG, EXOC2, SUCLG2, CERT1, SYPL1, PTTG1IP, ARAP1, HSPE1, BTK, PITPNA, SMS, ATIC, PYCARD, A2ML1, STK10, SLC16A3, ORM2, MYO9A, TBXAS1, RPA1, PRAM1, S100A6, GALC, NRBF2, SIPA1, C6, ATP6V1A, IST1, PTPRC, SLC75A1, GET3, ARL3, NCEH1, ATP5PO, SNX18, RRAGC, GMFB, TFF3, AGTRAP, CA4, AHSG, NOP58, RAP1B, RASGRP2, RASAL3, NIBAN1, GMPR2, ATP6V0D1, PTPN1, CAPN1, USP47, FUBP1, NAXE, RPS20, AGPS, MUC5B, RACK1, HGS, PRDX4, DIAPH1, SAE1, CLIC4, TXNRD1, RPS3A, DERA, SUN2, GBA1, VAPA, HP1BP3, ACADM, MMP9, MAGT1, HNRNPK, SCAMP2, SYNJ1, CA6, PHKG2, UNC45A, DOK3, CBFB, ZYX, MYCBP2, JAML, GCN1, NDRG1, HEXB, MESD, ALDH9A1, COX7A2, NIT1, NSF, TPM4, DCTN1, RASA2, MYO18A, HNRNPA0, HOOK3, ELOVL1, ICAM3, ADAM10, NNT, IFI30, PFDN2, EIF2S2, PDLIM7, TALDO1, DYNC1H1, PMVK, HEBP2, VDAC1, GPCPD1, ARL8A, CYLD, VPS35L, NBEAL2, CHCHD3, RBM25, STXBP2, CD63, PRKDC, GBE1, ITIH1, ATP6V1H, AK3, MRI1, YWHAZ, PEPD, NUDT5, ERH, ECHS1, DPM1, HNRNPL, CST3, PSMB9, TOLLIP, STAT1, AGTPBP1, ARL8B, PIP, SELL, TTR, ENTPD1, RPLP2, TPD52L2, PFN1, TOR4A, ATP2A3, CLEC4D, SUB1, ADGRE3, MCTS1, PLEC, RPL17, TBC1D2, ATL3, TRADD, RPLP1, CPNE2, ATP5MF, APEH, PLCG2, PSMB5, SLC15A4, MOB3A, FDXR, TXNDC12, CIB1, SNRPD2, LRG1, PPP1R3D, TMED5, F2, MAN2B1, FUCA1, CAPN7, ARPC2, PREP, EIF2A, PPP4R1, SLC44A2, CCT4, ARHGEF2, LNPK, A1BG, MX2, H1-10, MUC5AC, ADH5, ABHD14B, TM9SF3, PTPN11, PEAK3, RPL27, APPL1, STEAP4, RP2, HS1BP3, TRIM25, RPL4, NAP1L1, DNAJC13, CHORDC1, CD55, GGCT, CRELD2, RAB35, PPM1F, EIF4G2, SF3B3, TLR2, VASP, CAPS, HIBCH, TARDBP, TTLL12, SH3KBP1, PLBD1, RAB13, RPL7, VPS53, TM9SF2, NUDC, GLRX, ELOC, VPS28, ALDH2, AFM, PLEKHA2, EXOC6, IPO7, CELF2, SERPINA1, ARHGDIA, CYBRD1, LSM8, DOP1B, TMX1, ATP6V0C, NUCLEOLIN, MAT2B, EIF2AK2, PDIA4, SDCBP, WARS1, OTULINL, DNAJC5, CD44, H1-5, CTSL, RGS14, MLKL, DHRS7, SERPINF1, COMMD3, PI4KA, RPL7A, PPP6C, NUP210, GPX4, MTCH2, TESC, AKR1A1, UROD, COL6A2, NDUFA9, FN1, YKT6, ABCF1, PSME1, ZNF185, CDIPT, CHUK, CAPG, SEC11A, NPTN, HSPB1, RNASET2, LSS, SAR1B, ADPGK, PPP6R1, SAMD9, SYNGR2, PGLYRP2, UBLCP1, AMPD2, PPP4C, CASP10, ACADVL, BKGD, DMBT1, ANKRD22, RPL18A, CSNK2A2, PCMT1, PSMD8, SNRPE, SEC24B, RUVBL1, PPP2R5A, PROM1, SDHB, DYNC1I2, PSMB2, ROCK1, AGT, NDUFS1, ALAD, CCT6A, EPB41, PHKB, DAD1, UBA1, ADA2, TXNDC5, HDAC6, RPS16, IVD, C1QB, PROS1, UFL1, C6orf58, CA1, PRSS57, JCHAIN, LAMTOR1, DPYD, GMPPB, RARS1, HSD17B11, COPG2, VPS37B, SVIL, UGDH, SSB, STBD1, OXSR1, TUBAL3, DNAJB11, GMFG, C4BPA, SSR2, MEFV, WASHC4, OLFM4, CYBA, ALDH4A1, HSPA5, IL1RN, ARMC8, TSPAN8, PPIH, SPRR1A, CST1, CCT8, NAIP, SRSF1, LMNB1, PTMA, SUMF2, BRI3BP, TPRKB, AP2A2, CTSS, PTPRJ, USO1, TDRD7, WDFY1, ABHD5, NDUFV1, ACTR10, NAMPT, ANXA1, ARHGAP9, AP3D1, QARS1, PSMC4, ARHGAP45, GGH, SLC44A4, VPS26C, DENND2D, GNG2, PDCD6IP, TCP1, CYFIP2, ADA, RBCK1, LSM2, ANPEP, NDUFS2, SUGT1, DKC1, MPI, RPS18, NAPRT, TUBB4B, RPS8, GNPAT, VCL, NME1, PTBP3, BRCC3, HNRNPH2, ATP6V0A1, ARL1, ELMO2, APOB, CKAP4, AP2M1, TXNL1, SASH3, TMSB4X, TRAPPC4, ALDH3A2, IPO5, RASSF5, CAPN2, RPL9, LSP1, DHRS1, DHCR7, ACAT1, SERPINB6, EPRS1, UBA7, MSMB, EXOSC7, NUP93, STK4, MYO1F, EIF3D, SLC25A3, UFD1, ARF4, DDX39A, UBE2V2, STOML2, BABAM2, ANXA6, MLEC, SAMM50, CNDP2, CPT1A, ITGAL, ADGRE5, TCN1, TGFBRAP1, APOA1, SURF4, P4HB, DBNL, TNFAIP8, EIF3K, LAMP2, TRIP12, PRKCSH, IGF2R, SSBP1, CYB5R4, LGALS3BP, ZG16B, GOT1, SAR1A, CTSG, BOLA2, RPL27A, PRTN3, SERPINB4, VPS39, SCEL, EHD1, GMPPA, LYST, EEF2, PPP3CA, TNFSF13, PAFAH1B1, GPD1L, EIF3L, FTH1, ATRN, DHRS7B, IFI35, UBA2, PRB1, RBBP4, LPCAT2, SNAP23, HNRNPA3, RPS5, PXN, VPS8, SHMT2, PCBD1, PSMD13, C9, SNX5, EWSR1, SEC23IP, DSP, LILRB3, PTPN22, PSMC1, ITGB2, MBOAT7, CAND1, HACL2, CCT3, RTRAF, ADGRG3, LIMK2, CORO7, ABR, ARMC10, NANS, EPS15, EFL1, COMMD6, CEACAM8, TBCB, OLR1, SH3GLB2, ALDH16A1, RCC2, MGAM, SIGLEC5, RPL23A, PRDX5, VPS26A, PPIL3, FPR1, RNASEH2C, CAPNS1, SF3B1, GATD1, RPL15, SSRP1, TOMM70, SLC44A1, SERPING1, RAB9A, SLC25A24, VPS29, PSMD14, SRRT, CHID1, GNAI2, PMM2, POLR2A, RPN2, HRAS, AKAP13, AKT3, ACTR2, SLC27A2, ESD, MDH2, UNC13D, MON2, COPB1, FKBP5, TRAPPC11, RAB5A, C1QC, ARSA, RBM8A, LPCAT3, SERPINB8, GSTO1, FHL3, DYNLT1, SEC63, TWF2, UBE2L3, PRPSAP2, AZU1, EXOC8, STK38, NPC2, RPS25, MICAL1, OXR1, COASY, SCFD1, HERC4, AIMP2, KLK1, SH3BGRL3, AHSA1, CANT1, RNPEP, RPL24, ABCD3, DYNC1LI1, IFT25, CD47, SRP54, LTA4H, HECTD3, APRT, CRYBG1, PRG2, PSMA2, VCPIP1, HM13, SNX3, RPA3, SACM1L, UMPS, TFAM, RALB, TMED9, ATP11A, USP7, RPL5, PUS1, NARS1, RBBP7, LONP1, HSPD1, GUSB, RPL32, LMAN2, PPM1A, DAZAP1, ANP32E, FCGR3B, EMC1, COX5B, LCP2, CPD, SERPINA5, PDS5B, PLTP, SRM, MNDA, FGA, GBP2, ARHGEF6, PLP2, RAN, EMB, HDHD2, SEPTIN9, CTSB, ARAP3, CSTB, C5AR1, OLA1, TIMP1, SMC1A, MT-CO2, PSMB10, EIF5, PRDX1, STXBP5, IMMT, PDXK, SYTL1, RIPOR2, LMF2, UBASH3B, MCMBP, CISD2, C3, SNRPF, ACOX1, CPPED1, INPP5K, ATP5MG, ADAM8, SRPRB, HIP1, EIF4A2, PFKL, LBR, PPIB, TRPV2, TMT1A, BPIFA1, H3-7, INPP1, PRDX2, EIF3B, PBXIP1, AARS1, STRN, DNAJA2, GPD2, ANXA3, PSTPIP2, STAT5B, APOH, RPL12, HBB, PPID, LAMTOR5, APBB1IP, BLVRB, CD59, CHP1, BNIP2, DNPH1, UBE2V1, CTBS, CTSC, SARS1, MICU2, USP14, PRR4, FAH, PACSIN2, RPS19, ERLIN1, MCU, HNRNPM, SRP14, NLRX1, SND1, MUC7, CSE1L

Column: 41467_2024_46825_MOESM7_ESM.xlsx-Figure_6_table-Gene_names
Genes (7): MUC1, MUC5B, MUC2, MUC4, MUC7, MUC16, MUC5AC
